Paper: PMC4140687
Source: Rummagene, which extracts columns of genes from supplementary tables. Genes are given as human symbols even where the study used another organism, and not in the table's order.

Column: pone.0103725.s004.docx-0-Gene
Caption: **Table S1**  Primers for Th lineage-specifying transcription factors used by real-time PCR. (DOCX)  Click here for additional data file
Genes (12): IL17F, IFNG, FOXP3, IL4, RORC, IL17A, IL13, TGFB1, TBX21, CD3E, IL10, GATA3
